Paper: PMC4754899
Gene lists read by software from the paper's tables and supplementary files (Rummagene). Names were converted to human gene symbols, whatever the organism studied; row order is not kept.

Column: srep21595.nxml--Primer
Caption: were synthesized by Integrated DNA Technologies, Inc. (Coralville, IA), and sequences were shown in **Table 1**  Primers for real-time RT-PCRGAPDHReverseIFN-λ1TLR3RIG-IISG15MxAHCV
Genes (5): GAPDH RIGI MX1 ISG15 TLR3
